Paper: PMC11827857
Gene lists read by software from the paper's tables and supplementary files (Rummagene). Names were converted to human gene symbols, whatever the organism studied; row order is not kept.

Column: joces-137-262333-s1.pdf-13-Family_of_CYP450
Genes (10): CYP7A1, CYP46A1, TBXAS1, PPIF, CYP21A2, PTGIS, CYP26A1, CYP17A1, CYP51A1, CYP19A1

Column: joces-137-262333-s1.pdf-13-Protein
Genes (21): CYP4F2, CYP1A1, CYP26B1, CYP46A1, CYP26C1, CYP21A2, CYP26A1, CYP51A1, CYP19A1, CYP4A11, TBXAS1, CYP2U1, CYP4V2, CYP3A4, CYP17A1, CYP39A1, CYP7B1, CYP2A6, CYP4F12, PTGIS, CYP8B1
